Gene lists read by software from the paper's tables and supplementary files (Rummagene). Names were converted to human gene symbols, whatever the organism studied; row order is not kept.

Genes (964): AASDH ABCA3 ABCB4 ABCC5 ABCE1 ABHD14B ABHD5 ABL1 ACAP1 ACOX2 ACTA2 ACY1 ADAM15 ADAMTSL5 ADCY1 ADGRB2 ADGRF3 ADGRF4 ADGRG1 ADGRG2 ADGRL1 ADH1A ADIPOR2 ADM2 ADORA1 ADRM1 AFF3 AGR2 AGTR1 AGTRAP AKR7A2 AKT1S1 AKT2 ALAS2 ALDH1A3 ALG3 ALMS1 ALPP ANGEL2 ANKEF1 ANKRD12 ANKRD17 ANKRD39 ANKRD42 ANKS3 ANXA9 AOPEP AP1M2 AP1S1 AP2B1 AP5S1 APH1A APLP1 APRT AR ARFGEF3 ARFIP2 ARFRP1 ARHGAP21 ARHGDIA ARHGEF12 ARHGEF26 ARIH1 ARL3 ARPP19 ARSA ASB9 ASCC1 ASF1B ASRGL1 ATAD2 ATAD5 ATF7 ATRX AURKA AURKAIP1 AZGP1 B4GALT2 BABAM2 BACC1 BAD BAIAP2L2 BAIAP3 BAZ2B BCAN BCHE BCKDHA BCL2L10 BCL7A BCO1 BDH1 BEST1 BHMT2 BIRC5 BIRC6 BMP2K BMP8B BMPR1A BOK BORCS5 BPNT1 BRCC3 BRD4 BRWD1 BRWD3 BSCL2 BSPRY BTBD7 BUB1 C10orf53 C10orf95 C11orf24 C1orf74 C9orf153 CA11 CABIN1 CADM4 CALM3 CAMK2D CARD10 CARM1 CASP8 CASR CCDC120 CCDC170 CCDC186 CCDC28A CCDC68 CCHCR1 CCL13 CCL18 CCNB2 CCND1 CD151 CD2AP CD320 CD53 CD5L CD96 CDC20 CDC42 CDC42EP1 CDH10 CDK16 CDK2AP2 CDK5 CDKN1B CDKN3 CELF4 CENPV CEP112 CEP126 CEP135 CEP85 CFAP100 CHCHD5 CHD8 CHDH CHEK1 CHRNA5 CHRNE CHSY1 CHURC1 CIAO3 CIPC CISH CIT CIZ1 CLCN2 CLDN15 CLPTM1L CLSTN1 CLSTN3 CLTC CMKLR2 CMSS1 CNKSR3 CNNM2 CNNM3 CNPY2 CNTN3 CNTNAP2 COBL COG4 COG7 COL9A1 COMT COQ10A COQ8B COQ9 CORO2A COX6C CPEB4 CR1 CRADD CREB1 CREM CRIP1 CRTC1 CS CSF1 CSNK1E CTBP2 CTSV CUEDC1 CYB561 CYLC2 CYP19A1 CYP24A1 CYP2B6 CYTH2 DAPK2 DBNDD2 DCAF8 DCP2 DCST2 DDB2 DDRGK1 DEAF1 DEFB129 DENND1C DGKH DHCR7 DHX29 DIAPH3 DICER1 DIXDC1 DKK1 DLGAP1 DNAJC2 DNAJC28 DNAJC3 DNAL4 DNALI1 DNASE2 DNER DNPH1 DOCK5 DOK6 DPCD DPM2 DPM3 DPYSL5 DRC4 DRC7 DST DTL DTNB DUSP14 DUSP26 DVL1 DYNC1I1 DYNC2I2 DYRK1A E2F1 E2F2 E2F8 EBP EDC3 EEF1A1 EIF4G1 ELOVL2 EMC6 EML2 EML5 ENAM ENTREP3 EPB41 EPHX1 ERGIC1 ERGIC2 ETNK2 EVPL EXTL3 FA2H FADS2 FAF2 FAM167A FAM219B FANCF FBRS FBXO5 FGD3 FGFR1 FKBP4 FKBP5 FLACC1 FMO4 FOSB FOXO3 FOXP1 FPGS FRY FRYL FURIN FUS FZD10 G6PC3 GAB2 GAMT GANAB GARNL3 GATA1 GCAT GCDH GDI1 GEMIN8 GFRA2 GFUS GGCX GGN GINS2 GIPC1 GIT1 GLS2 GLUD1 GNA11 GNAS GNB2 GOLGB1 GPLD1 GPR132 GREM1 GRK5 GSTZ1 GTF2IRD1 H1-0 H2AZ2 H2BC5 HAGH HAUS1 HAUS2 HBB HDHD3 HECTD1 HELLS HES6 HEXIM2 HGFAC HIGD1A HK1 HM13 HMGA1 HMGA2 HMMR HNRNPD HNRNPUL1 HOMER2 HOOK1 HS2ST1 HS3ST2 HSD11B2 HSPBP1 HYAL2 HYCC1 IBA57 IFFO1 IFNAR1 IFT122 IGF1R IGSF9 IL17RB IL17RE IMPDH1 INIP INO80B INSR INTS2 IP6K2 IPO13 IQGAP2 ITGAL ITPK1 ITPKC ITPR2 IVD JARID2 JCAD JUNB JUP KAT6A KCNC1 KCNJ10 KCNJ6 KCNK15 KCNK6 KDM4B KDM5C KEAP1 KIAA1143 KIF14 KIF20B KIF4A KIF6 KIFC1 KLB KLF12 KLHL42 KLHL8 KLK11 KLK13 KTN1 LAMB1 LETM1 LFNG LGR5 LIG1 LIPC LLGL2 LMBRD2 LMLN LMNB1 LOXL2 LRBA LRP5 LRRC20 LRRC51 LRRC61 LRRC74A LRRK1 LRRN2 LTBP1 LTBR LTO1 LUC7L2 LY6E LYST LZTFL1 MAD2L1 MAK MALL MAMDC2 MAML3 MAN2B1 MAN2B2 MAP1S MAP3K20 MAP3K8 MAP4K2 MAP4K3 MAPK11 MAPK3 MAPKAPK3 MAPT MARK2 MARK4 MARVELD2 MAST2 MAST3 MAST4 MAX MBD3 MBOAT7 MCMBP MCRS1 MDC1 MED8 MELK MEPCE METTL15 MGAT4A MICAL2 MKI67 MLANA MLF2 MLKL MOB3A MOB4 MOSMO MPV17L2 MR1 MREG MRPL28 MRPL39 MRPL49 MRPS18B MSI2 MSMB MTCL2 MTMR2 MTMR3 MTMR8 MTPAP MVK MYBL2 MYLK MYO5A NAAA NAB2 NACC1 NALF2 NAPEPLD NAT8 NCAPG2 NCAPH NCOR1 NDC1 NDST1 NDUFAF7 NDUFS8 NDUFV2 NECAB3 NECTIN1 NECTIN2 NEDD4L NEFL NEK7 NFASC NFATC3 NFIX NFKBIL1 NFYA NHERF1 NHSL3 NIBAN1 NINJ1 NIPAL2 NIPBL NIPSNAP1 NKAIN1 NME9 NMT2 NOP14 NOP16 NOS1 NOXRED1 NPR3 NR1H2 NR4A2 NRDC NRSN2 NSG2 NSMF NSUN6 NT5M NUDT13 NUP210 NUP58 NUSAP1 OGDH OGFOD1 OIP5 OLFM1 OLFM2 OTUD3 OXR1 P3H4 P4HTM PABPN1 PACSIN1 PAEP PAFAH1B1 PAFAH1B3 PAGR1 PALM2AKAP2 PANK2 PARD3 PARD6A PARK7 PARP6 PARS2 PATZ1 PAXBP1 PAXIP1 PCBP2 PCBP3 PCBP4 PCDHA6 PCLAF PCYOX1 PCYT2 PDGFB PDK1 PDPK1 PDSS2 PDXP PDZK1 PEX26 PGAM1 PGAP3 PGBD3 PGS1 PHAX PHC2 PHF11 PHF20L1 PHF21B PIAS2 PIGQ PIK3R2 PIPOX PKP4 PLA2G12A PLAT PLCD4 PLPBP PLPPR2 PLXNB1 PMM1 PMVK POFUT1 POLE POLE3 POLL POLR1G POLR2A POLR2E POMGNT1 POMT2 PPBP PPIP5K1 PPP1CA PPP1CB PPP1R16A PPP2R2A PPP2R2D PPP2R5B PPP4C PPT2 PRC1 PREX1 PRKACA PRKDC PRKG1 PRLR PRMT2IP PRPF38B PRR7 PRRC2A PRXL2B PSME4 PSRC1 PTBP2 PTGER3 PTHLH PTOV1 PTPRJ PUF60 PUM1 PYCR3 QDPR QSOX2 R3HDM1 R3HDM4 RAB1B RAB36 RAB4B RABAC1 RABEP1 RABIF RABL6 RACGAP1 RAD51AP1 RAD54L2 RALGAPB RALY RANGAP1 RASIP1 RBBP8 RBCK1 RBFOX1 RBL2 RBM24 RBM26 RBM27 RBM4B RCC1 RCC1L RCL1 REEP6 RFC5 RFPL1 RFX1 RGP1 RGS12 RGS6 RGS9 RHOF RIMS4 RMC1 RNASEH2A RNF13 RNF167 RNF17 RNF213 RNPS1 ROBO2 ROM1 RORC RP2 RPL32 RPP21 RPRD2 RPS27A RPS4Y1 RPS6KB2 RPUSD1 RRAGC RRM2 RRP12 RSL1D1 RSL24D1 RSPH6A RTKN RTKN2 RTN2 RUSF1 S100A14 SACK1D SAFB2 SAMD1 SAPCD2 SCAMP2 SCAMP3 SCAMP4 SCFD2 SCMH1 SCN2A SCNN1A SEC14L1 SEC22C SEH1L SELENOM SEMA3F SEMA6A SEPTIN11 SEPTIN9 SERF1A SERPINA5 SEZ6L2 SF3B4 SFXN2 SFXN5 SGK3 SGMS1 SGTA SH3BP2 SH3GL1 SH3GLB2 SHARPIN SHBG SHPK SIAH2 SIGMAR1 SLC11A1 SLC20A1 SLC22A12 SLC22A17 SLC22A7 SLC25A22 SLC25A25 SLC25A37 SLC26A2 SLC27A5 SLC29A3 SLC35A1 SLC35A3 SLC35E1 SLC37A4 SLC39A1 SLC39A11 SLC39A4 SLC41A2 SLC4A2 SLC52A1 SLC60A1 SLC60A2 SLC6A17 SLC75A1 SLCO1C1 SLITRK2 SLX1B SMG1 SMPDL3B SMYD5 SNAP47 SNAPC2 SNCA SNRK SNRNP40 SNRPN SNTG2 SOX13 SPACA1 SPC25 SPHK2 SPRYD3 SPSB1 SPTAN1 SPTBN5 SPTLC2 SPTY2D1 SRC SRCAP SRM ST14 ST6GALNAC5 ST8SIA2 STARD10 STAU2 STC1 STC2 STK11IP STK24 STK32C STON2 STRIP2 STUB1 STX5 STXBP6 SULT1A1 SULT4A1 SUMF2 SUN2 SUPT7L SVIL SYCE2 SYNC SYNGR1 SYNGR2 SYT1 SYT7 TAB2 TADA2A TAF1 TAF4B TAF6 TAGLN2 TANC2 TASOR2 TAT TBC1D10B TBC1D5 TBC1D9 TBCB TBX19 TCF20 TCF7L2 TCIRG1 TCP10L TEAD4 TENT2 TESMIN TEX14 TFAM TFAP2C TFF1 TFF3 TFPI TGFB2 TGS1 THAP4 THNSL1 THSD4 THTPA TIGD5 TIMM13 TIMM17B TIPE2 TJP1 TJP3 TLCD1 TLCD3B TMEM184B TMEM25 TMEM97 TMPRSS5 TNRC6B TOM1 TOMM40 TOP2A TOR1AIP2 TPRN TRAF2 TRAPPC9 TRIM3 TRIM73 TRMT2B TRUB2 TSC22D4 TSFM TSLP TSPAN5 TSPYL1 TTC22 TTC3 TTF1 TTK TTPAL TULP4 TXLNA U2AF1L4 UBE2C UBE2D3 UBE2E2 UBE2G2 UBE2T UBE3C UBL3 UBR2 UFM1 UHMK1 ULK1 UNC119 UPF2 USO1 USP13 USP31 UTP23 UXS1 VASP VEGFD VEZF1 VPS13B VPS36 VPS37B VSTM4 WDR19 WDR20 WDR26 WDR33 WNT3 WWOX XKR6 XRCC1 YIPF5 YPEL4 YTHDC1 YWHAE ZBTB20 ZC3H11A ZCCHC10 ZCCHC24 ZFAND6 ZFPM2 ZFTRAF1 ZHX2 ZMYND8 ZNF10 ZNF138 ZNF148 ZNF195 ZNF212 ZNF226 ZNF264 ZNF280D ZNF347 ZNF451 ZNF468 ZNF501 ZNF562 ZNF569 ZNF576 ZNF594 ZNF613 ZNF667 ZNF692 ZNF703 ZNF83 ZNF85 ZNFX1 ZNRF3 ZSCAN9 ZWINT
Column: bcr1732-S4.xls-Sheet1-Unnamed_1
Caption: A paired SAM statistical analysis identified 1,395 genes that were upregulated and 1,26**4**  Additional file 4An excel sheet listing all genes significantly up- and downregulated by AI treatment  Click here for file

Genes (1150): A2M AASDH ABCA10 ABCA2 ABCA5 ABCC9 ABI1 ABI2 ACAA2 ACAP2 ACKR3 ACSL1 ACSL5 ACTR2 ACVR1 ACVR2A ACYP2 ADA ADAM12 ADAMTS2 ADAMTS9 ADAMTSL1 ADCY9 ADGRL4 ADNP ADPGK AFF1 AGA AGGF1 AGO4 AGTPBP1 AKAP10 AKAP12 AKAP7 AKIRIN1 AKR1B1 AKR1C2 AMPD3 AMY2B ANAPC16 ANGPTL2 ANKIB1 ANKMY2 ANKRA2 ANKRD10 ANKRD31 ANXA4 ANXA5 ANXA7 AP3S1 AP4E1 APC APOL2 APOOL AQP9 ARB2A ARFIP1 ARHGAP12 ARHGAP15 ARHGAP17 ARHGAP26 ARHGAP28 ARHGEF10 ARHGEF12 ARHGEF3 ARID1A ARID2 ARID5B ARIH1 ARIH2 ARL15 ARL2BP ARL8B ASAH1 ASB3 ASPN ATF1 ATF3 ATG14 ATG2B ATG5 ATP10D ATP11B ATP5F1D ATP6V0E1 ATP6V1A ATP6V1B2 ATP6V1C1 ATP7A ATP8A1 ATP9A ATP9B ATXN1 B2M BANK1 BBS2 BBS9 BBX BCCIP BCLAF1 BDH1 BDH2 BEND6 BEND7 BFSP2 BHLHE41 BHMT BICDL1 BLNK BLOC1S2 BLOC1S6 BLTP1 BMAL1 BNC2 BNIP2 BOD1L1 BPGM BRD3 BRWD1 BTBD1 BTBD2 BTG1 BTG3 BTK BTN3A3 BTNL9 C19orf12 C1QTNF3 C1R C3AR1 C5orf15 C7 C9orf72 CA3 CA4 CACNB4 CALCRL CALD1 CAMSAP1 CAMSAP2 CAPN2 CAPN7 CAPRIN2 CAPZA2 CASD1 CASK CASP1 CASP3 CASP5 CAV1 CAVIN1 CBFB CBLB CCAR2 CCDC7 CCDC88A CCL1 CCL18 CCL3L1 CCN2 CCNC CCNDBP1 CCNL1 CCNT2 CCPG1 CD164 CD2 CD47 CD53 CD69 CD83 CD8A CD93 CDC23 CDC42SE2 CDC50A CDCA3 CDH11 CDX1 CDYL CEBPD CEMIP2 CEND1 CENPA CENPC CEP112 CEP20 CERKL CERT1 CFI CFL2 CFLAR CGGBP1 CHD2 CHD6 CHEK2 CHFR CHKA CHM CHMP2B CHN2 CHST1 CIBAR1 CIDEA CILP CLASP2 CLEC16A CLEC1A CLEC2B CLEC4A CLIC2 CLIC4 CLIC5 CLK4 CLMP CLTA CLTCL1 CNIH1 CNOT8 CNST COG6 COL14A1 COL15A1 COL1A2 COL3A1 COL5A2 COL6A3 COL8A1 COL9A3 COX15 CPA3 CPD CPE CPQ CPVL CREB3L2 CREG1 CRLS1 CRTC1 CSDE1 CSF2RB CSGALNACT1 CSNK2A2 CSRP3 CSTA CSTF2T CSTF3 CTBP2 CTHRC1 CTLA4 CTNNAL1 CTNNB1 CTSC CTSO CTTNBP2NL CUTC CWF19L2 CXCL12 CXCL13 CXCR4 CYBB CYFIP1 CYP2U1 CYP3A5 CYP4A11 CYP4Z1 CYP8B1 CYRIA CYRIB CYYR1 DACT1 DAPK1 DCN DCP1A DCUN1D1 DCUN1D5 DDIT4L DDX17 DDX5 DDX59 DGKH DGKZ DHRS3 DHX29 DICER1 DIDO1 DIPK2A DLX6 DMAC1 DMGDH DNAH9 DNAJC11 DNAJC13 DNAJC27 DNAJC3 DNHD1 DOCK10 DOCK11 DOCK2 DOCK4 DPP8 DPY19L1 DPYSL2 DRAXIN DSG3 DTWD1 DUSP1 DUSP22 DYNC1I2 E2F7 ECHDC1 ECM2 ECPAS ECT2 EDNRA EDNRB EFCAB14 EFEMP1 EGLN1 EGR2 EIF1B EIF2AK3 EIF3C EIF3M EIF4B ELAPOR2 ELF3 ELK3 ELMO1 ELN ELOVL2 EMG1 EML1 EML4 EMP1 ENAH ENC1 ENOX2 EPAS1 EPS15 ERCC6L2 ERG ERMARD ERMP1 ERP27 ERP44 EVI2B F10 F13A1 F2R F2RL3 FAIM2 FAM13A FAM171A1 FAM171B FAM3C FAM91A1 FAN1 FAR1 FAS FASTKD2 FAT4 FBLN1 FBN1 FBXO21 FBXO38 FBXO8 FCER1A FCGR2B FCRL2 FEZ1 FGD5 FGF7 FGFR1OP2 FGL2 FHIP2A FILIP1 FLVCR2 FMNL1 FMNL3 FMO1 FN1 FNDC1 FNDC3A FNDC3B FNTA FOS FOXD3 FOXO3 FOXP1 FRMD6 FRZB FSTL1 FUCA1 FUT4 FUT8 FYB1 GAB1 GABARAPL1 GADD45A GALC GALNT1 GALNT10 GALNT15 GARRE1 GBF1 GBP3 GBP4 GCFC2 GCK GEM GGNBP2 GGTA1 GIMAP6 GLS GLT8D1 GNA12 GNAI3 GNG11 GNG12 GNPDA1 GOLGA8A GOLM2 GOLPH3 GOLT1B GPAT4 GPATCH11 GPATCH2 GPBP1 GPC6 GPR34 GPR65 GPRASP2 GPRC5B GRK3 GTF2H2 GTF3C3 GUCY1A1 GYPA GZMK HADHB HDAC4 HDAC7 HEBP1 HECA HEG1 HEPH HERC4 HERC5 HIVEP2 HLA-DOA HLA-DPA1 HLA-DRA HLA-E HNRNPD HNRNPUL2 HOXD8 HSD17B1 HSPA14 HSPA5 HSPBAP1 HTR1B HTRA1 ICAM2 IDH1 IDI2 IFNAR1 IFNGR1 IFRD1 IFT122 IFT57 IGFBP3 IKZF1 IL15 IL18R1 IL2RA IL6ST ILF3 IMPA1 INPP4A INPP4B INSM2 INTS15 INTS6L INTS8 IPO8 IPO9 IQCF2 IQGAP1 IQGAP2 IRAG2 IRF1 IRF2BP2 IRF8 ITGA9 ITGAV ITGB1 ITGB2 ITGB6 ITM2A ITM2B ITPR1 ITSN1 JAK2 JAM2 JCHAIN JMJD1C KATNA1 KBTBD2 KCNAB2 KCNF1 KCNJ8 KCNK2 KCNMB3 KCTD20 KDM3A KDM4C KDSR KHDC1 KIAA1191 KIDINS220 KITLG KLF3 KLF4 KLF7 KLHDC8B KLHL11 KLHL18 KLHL7 KMT2E KRABD5 KRR1 KRT24 KRT74 KSR1 KYNU L3HYPDH LAMA1 LAMB1 LAMP1 LAMP2 LAMTOR3 LANCL1 LAP3 LAPTM4A LAS1L LCP1 LDB2 LGALS3 LGMN LHFPL6 LHX4 LIMA1 LINS1 LMAN2 LNX1 LOX LPAR6 LPCAT2 LPIN2 LRPPRC LRRC37A LRRC8B LRRC8C LSM14A LTB4R LUM LY86 LYSMD4 LYVE1 MAF MALT1 MAN1A1 MAN1A2 MAN1C1 MAN2A1 MAN2B2 MAP3K2 MAP3K20 MAP3K7CL MAPK10 MAPK14 MAPRE2 MARCKS MARCO MARF1 MAT2B MATN4 MATR3 MB21D2 MBIP MBNL1 MBOAT2 MBP MCF2L MCM9 MDFIC MEGF6 MEIS2 MEOX2 MFNG MID1 MINDY3 MKLN1 MLLT10 MME MMGT1 MMP16 MNDA MORC3 MOXD1 MPC1 MPP1 MRC1 MRFAP1L1 MRS2 MRTFB MS4A6A MS4A6E MTF1 MTHFD1L MTMR6 MTMR9 MTO1 MTR MUC12 MUC15 MXRA5 MYCBP2 MYCL MYD88 MYH10 MYL4 MYLIP MYO15B MYO1E MYO5A MYOF MYRIP MZF1 N4BP2L2 NANOG NAPA NAPEPLD NCKAP1 NCOA2 NCOA3 NCOA4 NDP NDRG1 NDUFA6 NECAP2 NEK1 NEK9 NEMF NFATC1 NFATC2 NFE2L3 NID2 NIPA2 NIPAL2 NLRC3 NMI NOL11 NOP53 NOTCH2 NR3C1 NRBF2 NREP NRP1 NRP2 NT5E NUDT4 NUP54 ODF2L OGA OGT OLFML2B OLR1 OMA1 OMD OSBPL3 OSBPL8 OSBPL9 OSTM1 OTUD1 OXSR1 P2RX1 PAFAH1B2 PAG1 PAK2 PAK4 PAM PAN3 PANK4 PAPLN PAPOLA PAPSS1 PARD6G PARP4 PCCA PCDH18 PCMTD1 PCOLCE PDE4DIP PDE5A PDE7A PDGFRA PDHA2 PDHB PDK4 PDLIM5 PDZRN3 PEAR1 PELI1 PELO PEX1 PEX2 PGAM2 PGBD2 PGS1 PHF3 PHLDB2 PICALM PIGF PIGK PIGN PIK3R1 PIK3R5 PIM1 PIP4K2A PITPNA PITPNB PLCB1 PLCG2 PLCL2 PLD1 PLEK PLEKHF2 PLEKHH2 PLPP3 PLSCR1 PLXDC2 PNISR PNLIPRP2 PNMA2 POGLUT2 POLR3GL PPFIA1 PPFIBP2 PPIG PPP1CC PPP1R2 PPP2CB PPP2R3C PPP3CB PPP3CC PPT1 PRCP PRELP PREX2 PRG4 PRICKLE2 PRKAA1 PRKAB2 PRKAR1A PRKCH PRKCI PRNP PROS1 PRPF40A PRPSAP1 PRRC2C PSAP PSEN1 PSMA3 PSPC1 PTAFR PTPN22 PTPRC PTPRF PTPRJ PTPRK PUM2 QKI QTMAN RAB11FIP2 RAB20 RAB23 RAB28 RAB2A RAB32 RAB33A RAB6B RAB8B RABGEF1 RAD52 RALGAPB RANGAP1 RAP1A RAPGEF4 RARRES1 RASA1 RASA2 RASGEF1C RASGRP3 RASSF5 RBM18 RBM25 RBMS1 RBMS3 RBPMS RCAN2 RCBTB1 RCBTB2 RCN2 RCOR3 RECK REV1 REV3L RFTN2 RGCC RGL1 RGS1 RGS2 RHOA RIN2 RINT1 RIPK4 RLF RLIM RNASEL RNF11 RNF114 RNF115 RNF13 RNF141 RNF146 RNF213 RNF34 RNF8 RNH1 ROCK2 RPAP2 RPL15 RPL27A RPS23 RRAGC RRM2B RSPO2 RSRP1 RSU1 RYBP SART3 SASH1 SAT1 SATB1 SBF2 SCAF8 SCFD1 SCIN SDHD SEC24B SEC24D SEC31B SEC62 SENP6 SENP8 SEPTIN7 SEPTIN8 SERPINB3 SERPINE2 SESN1 SETX SF3B6 SFMBT2 SFN SGCD SGK1 SGMS1 SH3BGRL SH3GLB1 SHLD2 SIGLEC7 SIRAL2 SIRPA SIRT1 SKIC3 SLAMF8 SLC11A2 SLC18B1 SLC1A2 SLC1A3 SLC25A27 SLC30A1 SLC30A6 SLC30A7 SLC31A1 SLC31A2 SLC35A5 SLC35B3 SLC35B4 SLC36A1 SLC41A2 SLC44A1 SLC6A15 SLC71A1 SLC8A1 SLC8A3 SLC9A6 SLC9A9 SLIT1 SLIT3 SLK SLX9 SMAD2 SMAD4 SMARCAD1 SMCHD1 SMG1 SMPD1 SMPDL3A SMYD2 SNAI2 SNAPC3 SNCAIP SNED1 SNX2 SNX25 SNX3 SOAT1 SOCS2 SOCS5 SOD2 SON SP100 SP140 SPAG4 SPARC SPARCL1 SPATA33 SPATA7 SPATS2L SPG21 SPOCK1 SPON1 SPP2 SPPL2A SPTBN1 SRFBP1 SRP14 SRP68 SRPX SRSF6 SSBP2 SSH2 SSPN ST3GAL2 ST3GAL5 ST6GAL1 STAG1 STAG2 STAM2 STARD3NL STARD4 STARD9 STAT1 STEAP1 STEAP2 STIM1 STK10 STK17B STK38 STK38L STX2 STX6 STXBP3 STXBP5 SUN1 SUPV3L1 SYNCRIP SYNE1 SYNGR3 SYNPO2 SYPL1 SYT11 TAB2 TAC4 TACC1 TANK TAOK1 TAP2 TARP TARS3 TATDN2 TBC1D1 TBC1D23 TBC1D9 TBK1 TCEA1 TCEA2 TCEAL7 TCEAL8 TCEAL9 TCERG1 TCF12 TCF4 TCL1A TDO2 TDP2 TEC TENT5A TET2 TEX10 TFAP2A TFEC TGFBR1 TGOLN2 THAP12 THBD THBS2 TIA1 TJP1 TLK1 TLR1 TLR2 TLR4 TLR7 TM4SF18 TM4SF19 TMCC1 TMED2 TMED7 TMEM123 TMEM245 TMEM37 TMEM41B TMF1 TMSB4X TMX4 TNFRSF14 TNKS TNKS2 TNS3 TOP1 TOP2B TOX TOX3 TP53BP2 TP63 TPP1 TPST1 TRAF3IP2 TRAK1 TRIAP1 TRIM2 TRIM4 TRIM56 TRNAU1AP TRPC1 TSC1 TSHZ3 TSPAN9 TTC17 TTC19 TTN TUBGCP3 TXNRD1 UBA3 UBE2E2 UBE3A UBL3 UBR2 UBXN4 ULK2 UNC50 UPRT UQCRC2 URI1 USP15 USP16 USP25 USP9X UTP3 VAMP2 VAMP3 VAMP4 VCAM1 VCAN VEGFC VGLL4 VIM VPS35 VPS41 VPS8 VSIG4 WASL WDR20 WDR26 WDR44 WDR53 WDR7 WLS WNT4 XG XPO4 XRRA1 YBX3 YPEL5 YTHDF3 ZC3H8 ZC3HAV1 ZC4H2 ZCCHC14 ZCCHC24 ZDHHC17 ZDHHC21 ZDHHC3 ZEB1 ZEB2 ZFAND5 ZFAND6 ZFP36L2 ZFP91 ZFX ZFYVE9 ZKSCAN8 ZMYM4 ZMYM6 ZMYND11 ZMYND8 ZNF106 ZNF135 ZNF24 ZNF26 ZNF280D ZNF302 ZNF333 ZNF41 ZNF423 ZNF436 ZNF449 ZNF451 ZNF507 ZNF521 ZNF75D ZNF83 ZNF875 ZSCAN32 ZZZ3
Column: bcr1732-S4.xls-Sheet1-Unnamed_10

Genes (345): ABCD3 ACADSB ACVR2A ADAM12 AFAP1 AFF3 AGR2 AJAP1 AK7 AKAP11 ANGPTL1 ANKRD17 AP1M2 APCDD1 APIP AR ARHGEF17 ARL3 ARNT2 ARSG ART3 ASAH1 ATOSA B3GNT5 BACE2 BAZ2A BBOX1 BEND7 BID BLZF1 BRI3 BTRC C1QTNF1 C1orf21 C3orf52 CA3 CALB2 CASP9 CCDC170 CCL18 CDC20 CDC50B CDH10 CDKN1A CELF2 CHAF1B CHD6 CHN2 CHST2 CLDN16 CLSTN2 CLU CMC2 CMTM7 CNDP1 COL22A1 CPSF3 CREB3L2 CREBBP CRIP1 CSF2RB CSRP2 CSTB CTC1 CTPS1 CTSF CTSW CTTNBP2NL CXCL12 CYB5D1 CYB5R1 DAPK1 DCPH1 DCTN4 DECR2 DELE1 DENND2C DHRS7 DLG3 DNAJC12 DNALI1 DNMT3A DPYS DRC7 DSC2 DSG3 DUSP22 E2F2 E2F3 EDN1 EFNA5 EGFR EIF1AX EIF4E2 ELAPOR1 ELAPOR2 ELF5 ELOVL5 EML4 EN1 ENTPD6 EPHA8 ERBB2 ESR1 ESYT2 EXT1 FABP7 FAM171A1 FBLN2 FBP1 FBXO32 FGFR2 FLT1 FMO5 FNDC1 FOXA1 FOXF2 FRS2 FXYD6 FYB1 GABRE GAMT GATA3 GBP4 GJB3 GJB5 GLCE GNG12 GPC3 GPD1L GPR27 GPRC5B GPSM3 GRB7 GRTP1 HCAR1 HIVEP3 HPCAL4 HSD17B2 IFNAR2 IGF1R IKZF1 IL15 IL2RA IL32 INTU IPO7 IRX1 IRX5 ISM1 ITGA9 ITGB2 ITPR1 IVD KANK4 KCNN4 KCTD6 KDELR3 KIF16B KIF27 KIF3A KIFBP KIFC3 KLF13 KLF5 KLHDC9 KLK10 KLK5 KLK6 KLK7 KRT17 KRT23 KRT5 KRT6B KYNU LAMP3 LEMD1 LIMD2 LIMK2 LMLN LMO4 LOXL4 LRBA LRIG1 LRRC46 LRRC8A LRRC8C LTA MAGED2 MAML2 MAMLD1 MAP7 MAPRE2 MAPT MAST4 MECR MEGF6 MFGE8 MICAL3 MID1 MLPH MLXIP MMP13 MMP20 MMP7 MPHOSPH6 MPZL2 MRC1 MRPL4 MRPS30 MYBPC1 MYO1E NAT1 NECAB3 NFIB NOSTRIN NRP2 NRXN3 NUP85 OLAH OTUB2 P2RY8 PADI2 PAK6 PARD3 PCBD1 PCBP3 PCSK6 PDGFRA PKIB PLAT PLD1 PLEK PLEKHG1 PLOD1 PLS1 POLR1A POLR2D PPARGC1A PPEF1 PPP1R1A PPP1R3D PPP2R2B PRDM1 PRELP PREX1 PROM1 PSD3 PSMA3 QDPR RABEP1 RALGAPB RARRES1 RASSF4 RCAN1 RIGI RMC1 ROBO1 ROPN1 RPL3L RPS6KA5 RRAGD RSU1 S100A2 S100A8 SATB1 SAXO6 SCCPDH SCUBE2 SEMA3B SEMA3F SENP8 SEPTIN6 SEPTIN9 SERPINB3 SERPINB8 SERPINE2 SERTAD3 SFTA2 SGK1 SHC4 SIRPA SIRPG SLAMF8 SLC15A2 SLC1A7 SLC22A5 SLC25A19 SLC25A51 SLC25A53 SLC30A4 SLC35B1 SLC39A6 SLC5A6 SLC7A2 SLIT2 SLITRK2 SMO SMURF2 SNRPA1 SNX24 SOD2 SP1 SPATS2L SSBP3 SSPN ST8SIA1 STC2 STK36 SYT11 TBC1D9 TBX21 TCEAL6 TCF7L2 TDO2 TFF1 TGFBR1 THBS1 THSD4 TIMP2 TMED8 TNFSF13B TP53BP2 TRIM2 TRIM29 TRUB1 TSG101 TSPAN13 TTC14 TTC19 TTC7A UBD UNC5C USP18 VCF2 VGLL1 WASHC3 WNT2 WNT3 WT1 XPO5 YBX3 ZHX2 ZNF287 ZNF521
Column: bcr1732-S5.xls-ER_correlates_xls-Unnamed_1
Caption: whose expression correlates with ESR1 with a Pearson correlation of greater or less than 0.**5**  Additional file 5An excel sheet listing all genes positively and negatively correlated with ESR1 expression  Click here for file

Genes (197): ACVR2A ADAM12 AFAP1 AJAP1 AK7 ANKRD17 APCDD1 ART3 B3GNT5 BACE2 BAZ2A BBOX1 BEND7 BID BRI3 C1QTNF1 CA3 CALB2 CCL18 CDC20 CELF2 CHAF1B CHST2 CMC2 CMTM7 CNDP1 COL22A1 CPSF3 CREB3L2 CSF2RB CSRP2 CSTB CTPS1 CTSW CTTNBP2NL CXCL12 DAPK1 DENND2C DNMT3A DPYS DSC2 DSG3 DUSP22 E2F2 E2F3 EDN1 EFNA5 EGFR EIF4E2 ELF5 EML4 EN1 ERBB2 ESYT2 EXT1 FABP7 FAM171A1 FBLN2 FBXO32 FNDC1 FOXF2 FXYD6 FYB1 GABRE GBP4 GJB3 GJB5 GPC3 GPRC5B GPSM3 GRB7 HIVEP3 HSD17B2 IFNAR2 IKZF1 IL15 IL2RA IL32 IPO7 IRX1 ISM1 ITGA9 ITGB2 KANK4 KCNN4 KDELR3 KIF27 KIFC3 KLF13 KLF5 KLK10 KLK5 KLK6 KLK7 KRT17 KRT23 KRT5 KRT6B KYNU LAMP3 LEMD1 LIMK2 LMO4 LOXL4 LRRC8A LRRC8C MAML2 MAMLD1 MAPRE2 MECR MEGF6 MFGE8 MICAL3 MID1 MLXIP MMP13 MMP20 MMP7 MPHOSPH6 MPZL2 MRC1 MYO1E NFIB NRP2 NUP85 OLAH P2RY8 PADI2 PDGFRA PLD1 PLEK PLEKHG1 PLOD1 POLR2D PPARGC1A PPEF1 PPP1R1A PRDM1 PRELP PROM1 PSD3 RARRES1 RASSF4 RCAN1 RIGI RMC1 ROBO1 ROPN1 RRAGD RSU1 S100A2 S100A8 SATB1 SENP8 SEPTIN6 SEPTIN9 SERPINB3 SERPINB8 SERPINE2 SGK1 SHC4 SIRPA SIRPG SLAMF8 SLC15A2 SLC25A19 SLC25A53 SLC30A4 SLC35B1 SLC5A6 SLIT2 SMO SMURF2 SNRPA1 SOD2 SP1 SPATS2L SSBP3 SSPN ST8SIA1 SYT11 TBX21 TCF7L2 TDO2 TGFBR1 TIMP2 TNFSF13B TP53BP2 TRIM2 TRIM29 TTC7A UBD VGLL1 WNT2 XPO5 YBX3 ZNF521
Column: bcr1732-S5.xls-ER_correlates_xls-Unnamed_9

Paper: PMC1929101 (part 1 of 2)
